Paper: PMC12903085
Source: Rummagene, which extracts columns of genes from supplementary tables. Genes are given as human symbols even where the study used another organism, and not in the table's order.

Column: mmc2.xlsx-S_Table_1-Unnamed_12
Genes (104): ABCG1, ADARB1, AHNAK, ALPK3, ANAPC16, ARHGEF2, ARNT2, ASPH, B3GNT7, BCL3, BCL6, BMP1, CAMK2G, CDC42EP3, CEBPE, CFAP45, CHLSN, CMTM4, CPT1A, CRBN, CYP7B1, DNAJC5B, DSE, DTNBP1, DUSP2, EGLN3, ELOVL3, ETV6, FAM117A, FSIP1, GLIPR2, GNG7, GOLPH3, GPRIN3, HEMK1, ICA1, IGF1R, IL1R1, JAK3, KLF13, LCN8, LTB4R, MAD1L1, MAN2A2, MDM4, MIDEAS, MIDN, MNDA, MRTFB, MVB12B, MYO1E, MYO5C, MYO9A, NFIA, NRXN2, PDZD2, PHACTR2, PHOSPHO1, PIK3IP1, PLBD1, PLCD1, PLCH1, PRR5L, PSKH1, PTGER2, RALGDS, RAPGEF4, RARA, RIPOR3, RNF216, RPS6KA2, RUFY4, RUNX1, S100A2, SBNO2, SCAF8, SERPINE2, SHISA5, SLC13A3, SLC45A4, SNTB1, SOCS3, SORL1, SRF, ST3GAL3, SYNJ2, TGFB1, TMCC2, TNFRSF1A, TNIK, TNIP2, TOM1L2, TOX, TRERF1, TSHZ1, VCL, VMP1, VPS25, WNT10A, WRAP73, XTBD1, XYLT1, ZNF595, ZPLD1

Column: mmc2.xlsx-S_Table_1-Unnamed_14
Genes (18): ABCG1, B3GNT7, BCL3, CHLSN, CPT1A, DENND2D, JAK3, LIMK2, MEGF6, MVB12B, PHOSPHO1, PRR5L, PYHIN1, S100A4, SOCS3, SREBF1, TNNI2, VMP1

Column: mmc2.xlsx-S_Table_2-Unnamed_12
Genes (9): ADARB1, DTNBP1, DUSP2, IGF1R, MYO1E, PDZD2, PHACTR2, SRF, TOM1L2

Column: mmc2.xlsx-S_Table_3-Unnamed_7
Genes (39): ATP5MC2, ATP8B2, B3GALT4, B3GNT7, BLCAP, CALHM1, COASY, CPSF4L, CPT1A, CRBN, EFCAB8, EPCIP, FOS, INPP5A, KCNQ2, LATS2, LCN8, LGALS3BP, LMNA, MIDEAS, MRTFB, MYO1G, OXT, PPP1R13B, RAP1GAP2, RAPGEF1, RUNX3, S100A2, SBNO2, SOCS3, SRF, SUSD6, SYNGAP1, TGFB1, TNIP1, VMP1, WRAP73, XYLT1, ZAP70

Column: mmc2.xlsx-S_Table_7-Unnamed_12
Genes (46): ABCG1, AHNAK, BCL3, BMP1, CALN1, CAMK2G, CYP7B1, DNAJC5B, DSE, DTNBP1, GLIPR2, GPRIN3, HEMK1, JAK3, KLF13, MDM4, MIDEAS, MNDA, MYO1E, MYO5C, PHOSPHO1, PIK3IP1, PLCD1, PRR5L, PSKH1, RALGDS, RARA, RIPOR3, RPS6KA2, SBNO2, SCAF8, SNTB1, SOCS3, SRF, SYNJ2, TGFB1, TNFRSF1A, TNIK, TNIP2, TOM1L2, TRERF1, VMP1, XYLT1, ZNF595, ZNRF1, ZPLD1

Column: mmc2.xlsx-S_Table_7-Unnamed_14
Genes (10): ABCG1, BCL3, JAK3, LIMK2, PHOSPHO1, PRR5L, PYHIN1, SOCS3, SREBF1, VMP1

Column: mmc2.xlsx-S_Table_8-Unnamed_12
Genes (5): CDC42EP3, CMTM4, RARA, TNFRSF11A, TOX
